Paper: PMC9464213 (part 1 of 2)
Source: Rummagene, which extracts columns of genes from supplementary tables. Genes are given as human symbols even where the study used another organism, and not in the table's order.

Column: 41467_2022_33063_MOESM4_ESM.xls-Genes_in_3_clusters-Table_S1_Genes_associated_with_broad_H3K4me3_in_MFs
Caption: mean to identify genes defining the identity and specific functionalities of a given cell type**1**  Supplementary Data 1
Genes (129): TBX3 TWIST2 PAPPA LOX MICAL2 CDKN2C PTX3 COL4A2 NNMT ARSJ LMNA KLF9 TWIST1 HAND2 RUNX1T1 CDC42EP3 DKK1 AMIGO2 NT5E DCBLD2 LOXL1 FN1 TGFBI RGS4 COL4A1 GLS EDN1 MYOF CAVIN1 WNK4 OSR1 ANXA2 NBEAL1 SDC4 MYH9 FOXF1 MYL9 THBS1 HOXB5 ERRFI1 BNC2 HOXB3 TBX2 FHL2 VGLL4 SPARC PDGFRA PLOD2 PRKG1 GLT8D1 SERPINE1 CCN2 EGFR NFE2L1 NR2F2 FZD4 PDLIM5 DNMBP TPM2 SSR3 TGFB2 PMP22 FOXL1 RBMS3 CREB3L1 CSRP1 NRP1 CAV1 ACTN4 COL1A2 HOXA1 CCDC80 S100A10 POSTN TAGLN TIPARP SNAI2 LRP1 FOXC2 ACTN1 FGF5 ZFHX4 TRAM2 GEM ANXA5 CDH11 FBN1 HOXB2 VIM CALD1 FRMD6 ELL2 PLEKHA4 CDC42EP2 SLC38A2 PDGFC ARHGAP22 COL1A1 VEGFC DAB2 IGFBP4 CNIH3 FAP CD248 CAPN2 PRRX1 CRIM1 COL5A1 TNC BICC1 HOXB4 TRPS1 DDR2 COL6A3 SNAI1 RAPH1 PCDH18 SERPINH1 UAP1 NEDD9 LAMC1 ITGA3 SMAD7 FNDC3B COL8A1 AHNAK DSTN EPHA2 ATP8B1

Column: 41467_2022_33063_MOESM4_ESM.xls-Genes_in_3_clusters-Unnamed_1
Caption: mean to identify genes defining the identity and specific functionalities of a given cell type**1**  Supplementary Data 1
Genes (315): JARID2 PAN3 H1-0 CNN3 MRC2 SLC16A2 TRERF1 EMD NRP2 ID3 TRHDE PCNT INPPL1 BCL2L11 IGF1R LY6G5B MSH4 RASAL2 ERF SMAD3 VCL FAT4 FZD2 EPHB4 PNKP PTPN12 MEX3B SLC38A1 MLLT10 SOX9 H2AC17 PBX1 NLGN1 ATG4B CRYZL1 PPT2 MRPS34 PXDN RBPMS BCAR3 CCND1 FGFR1 MCM4 PPAT ZCCHC3 PMAIP1 SEPHS1 EGR1 SLC1A5 PRKDC CD63 SLITRK5 ZNF521 GATA6 ITSN1 TSC22D1 ENO3 FGF2 ITGB8 HNRNPF RING1 PHF13 CKS1B FZD7 BMPR1A PTCH1 HCFC1R1 CTNND1 NR4A3 WNT5A TSPYL4 TRIB2 CDC42BPA TRIM28 SLC16A1 CRAMP1 RPL4 DSEL LRSAM1 RXRB SLC3A2 ZBTB37 NFKBIL1 H4C7 COL12A1 TMEM200B BCL6B ADAMTS9 EDIL3 RPL37 NECTIN2 GREM1 LRFN5 MIDN SPTAN1 PCDH10 CNNM2 TSPAN4 EGLN1 TARBP2 CSNK1E IQCN FLNC NME3 PSMA7 GCN1 SMAD6 JADE1 VCAN ACSL3 TET1 IGF2BP3 BICD1 UQCRH GJC1 FLAD1 VSNL1 RAI14 PDLIM7 IL1RAPL1 IRX5 PTPN14 YAP1 H3C8 TUBB3 MAP1B HSPB6 MAGI2 H3C7 GAS1 TUBA1A FBXL19 H4C14 H2AC18 PTPRG PDE10A RPL3 ETV1 TUBB6 RPL35 YWHAQ CDH2 IGFBP5 BAMBI STC2 TENM4 PSMB3 TCF7L2 NOM1 RBMS1 PCGF2 ZNF608 CTPS1 HES7 BBC3 SOX12 COL11A2 SIX4 NR4A2 SRGAP1 ISL1 SPRY4 PLSCR3 ADGRL2 RIC1 MPDU1 FKBP10 EME2 F3 PAICS PTMA PHLDA1 FZD8 RHEB PCDH7 ATN1 TPM1 PLK2 SPRED1 TSHZ3 ZNF462 UGP2 H4C9 NTM SS18L1 SEMA5A PLXDC2 HS3ST3A1 POLR1G IFT140 SLIT2 H3C12 GDNF NAV2 GCAT MYH10 GDF6 CNTNAP1 SHC1 TEAD1 FST EFNA5 ZNFX1 CDC42EP4 SHANK1 SLC23A3 DHRS3 TIGD5 KCTD15 RGL2 POLR2L JAG1 FERMT2 MEIS2 FZD1 IGF2BP1 SPHK1 TARS1 TFE3 HLX MAMLD1 MMP17 DNAJB6 CLEC11A LAMB1 CTSC KDM2B KRT18 SIX5 ZWILCH KIF13A CTTN SMPD4 UBE2S WWTR1 MCM7 USP9X TEAD4 NALF1 KLF7 ARHGAP21 HOMER1 NAV1 ALOXE3 NLGN4Y H3C14 KIRREL1 PDE5A BDNF RHOC ZNF503 FAT1 H2BC17 FSCN1 RPS8 ASAP1 PRRT1 ADAMTS1 ETV5 HAS2 MAP3K12 RBM15B SH3RF1 EEF1D THOC6 TPBG PHLDA3 FLNB TMEM47 SLC39A7 CCN1 TNFRSF12A FJX1 AMOTL2 LYPD1 HMGA1 TBC1D17 VEGFA SHC3 PDGFA PPP1R13L TNIK AKT1S1 CLDN6 MYO10 KIF26B GNG12 ILF3 PFN2 AP4M1 MORC2 B3GALT4 BHLHE41 MBD5 RPS6 PLEKHH3 PAWR SGMS1 NLGN2 CNN2 SFRP1 RPL12 FLRT2 ZNF703 H2BC9 THAP4 HHIP RHOB DZIP1 RPS18 VPS52 EPHA5 NUAK1 FLI1 EPHA4

Column: 41467_2022_33063_MOESM4_ESM.xls-Genes_in_3_clusters-Unnamed_2
Caption: mean to identify genes defining the identity and specific functionalities of a given cell type**1**  Supplementary Data 1
Genes (827): NUDCD2 FBXL3 CDCA8 HNRNPA2B1 CHD2 BCL11A MTAP NUCLEOLIN TRAPPC4 UBE2H CD44 MYC NCOA2 PHF12 HNRNPDL MAD2L1BP ZBTB1 ALG5 RSPRY1 SIN3A PKM NDUFB11 UBE2R2 IER2 H2BC11 TMED5 RPLP1 SAFB2 MUS81 APOLD1 DMTF1 PCF11 PHTF2 TDP1 EEF1A1 DDX5 OGT ARHGAP12 PSME4 MAP3K8 FZD6 CALM2 RNASEK ISCU MAP4K4 S100PBP MSL1 KPNA4 RPS12 BCL10 CEBPB PUM1 ATF4 SETD1B ZNF436 DDX3X APAF1 YBX1 ACBD5 ARHGEF2 ZFP91 DUSP6 TTC9C SP100 SHB ZFAND5 C2CD3 POGLUT2 CTDSP2 MBTD1 KNTC1 MPC2 STT3B LZTS2 MYO9B MRPL18 E2F3 EIF2A FAM111A LSM1 EWSR1 ANAPC13 SRF TBC1D2 ZBTB41 PCDH9 MGAT2 YME1L1 GLI1 H2AC15 HNRNPD FBXL14 ITPRIP ATP1B3 KIN RNF145 B4GALT1 NEMP1 CISD1 STOML1 EZR CUL1 ZCCHC2 PPP3R1 ATXN1 CD99 RHBDD3 WRAP53 CFLAR RRM2 ASH1L GRK4 ARPC2 CCNL1 SPEN UBR5 DCAF16 HSPA8 PLAG1 GSPT1 TSC22D2 LIN54 DDX6 CFL1 HMGB1 ARID2 RAB10 REV3L NDC80 CARS2 NFKBIZ GBA2 EIF5B NKIRAS1 TRAF3IP2 PBLD MSL2 SPATS2 SP3 ITM2B ZEB1 MORF4L1 CDC50A GPBP1L1 SNTB1 ZC3H10 PIGP OGA RALA ANKS1A TNFRSF1A ADH5 COQ8B RECQL HOOK3 FBXO11 WNK1 ADD3 LGALS1 RBM10 ANTXR2 KLF6 ACAA1 ATL1 FOSL2 RBBP6 PTEN EXOC8 YEATS2 ARHGAP10 CRY1 SNX18 ZFC3H1 MAN2A1 STAG2 FKBP14 NDUFA1 HP1BP3 GLUD1 MAML3 PPP4R3A ALCAM TNPO2 KDM6A KMT2C NDUFS6 SLC9A5 RGL1 NUDT4 HSPA1A MYD88 IPMK ANAPC10 MYO19 HS2ST1 SETD2 HNRNPA0 MARCKS SFPQ AP3S1 CDKN1A RAB33B ACIN1 OTUD4 BET1L ACAP3 GNL1 CDC40 RABGGTB ASPH TBP PSME3IP1 NR3C1 FEM1C LMO4 SAFB HUWE1 MAT2A CLK1 PRKD2 INTS6 BCL6 H4C12 EPM2AIP1 SNAPC5 UBE2E3 ANP32A AP3M2 SPATS2L EBF1 NOL12 GSK3A PPP1R9B UBL3 NPR3 DSE E2F7 ACTR3 MRPL36 DOCK4 ST7L CHD3 GADD45B FANCM TRIP12 SMURF2 SLK WEE1 TNRC18 RRS1 H2BC21 ZKSCAN2 PLEKHG2 B3GALNT2 DAP3 CPEB2 PFN1 GABPB1 DCAF5 NEK7 HNRNPH3 ECHDC1 FOXO3 ZNF217 DCUN1D3 ATP2B4 WBP4 PUSL1 SLC20A1 ATM CAND1 CBX3 CARD6 ALKBH5 DCUN1D4 FGFR1OP2 IFT25 MXI1 CNOT9 H2AC20 HNRNPA3 ZMIZ1 IRF2 MFSD11 ABHD17C ARHGAP11A DDIT4 TNRC6B KLHL21 HNRNPH1 PANX1 CAPRIN1 HSPA1L POLG2 ARF6 DALRD3 RTN4 COX20 CEP63 ZNF827 XPO1 GDI2 JADE2 APIP ZFP36L2 EXT1 CLTA TXNDC12 MYL12A NR1D1 MLH1 ZNF668 CLDND2 PIP5K1A GTPBP2 ENC1 HIVEP2 OSBPL3 SART3 DNAJB14 RPL7 DCAF6 RBM39 SON ADM PPP1R12A EIF4A2 PPIA NPAT ZDHHC14 MAT2B PFAS PRKCA EIF2AK3 WAC ENO1 SIAH2 HEXIM1 CNOT8 MLXIP FUS CSNK1A1 ZBTB25 SDCCAG8 ALDOA BAG4 HIC1 MRPL24 SSBP3 U2AF2 MYADM HADHB RAP2B STK35 BHLHE40 SAMD4A CDCA2 ASXL1 PPME1 PPP4R2 ANO6 ZHX1 CLASP1 HS3ST3B1 TOMM70 PUM3 BARD1 ARMC5 SAP30L FAS CEBPD INSIG1 TAGLN2 MNT SLFN5 ARRDC3 ETF1 IL6ST NAB2 HDGF TXNDC9 SEC24D EXOSC8 SLC25A11 SPRY1 TP53 NOP14 AMD1 ZBTB10 TMEM187 LYRM1 PPP1R15A ARHGEF12 GOLPH3 ARF1 ST3GAL5 ITPKC FEM1B MRPL40 RASSF3 RPS25 HCFC1 KMT2E TMEM60 ZBED5 BUD31 RIC8A MAP7D1 PPP1CB WASF1 LAPTM4A CD68 MASTL RMI1 MBNL2 TRIM8 CREB3 TMEM165 KLF3 ZEB2 ATP2A2 CLCN3 PCBP1 PSMB1 VPS35 RHOA EP300 FTH1 THAP9 IGF2BP2 ZNF277 MAN1A2 LEMD3 BMPR2 TOP1 GABARAP SBDS PIK3R1 ZNF449 GOLIM4 ATXN2L H2AC21 ARHGAP11B ELOVL6 AGPAT1 ITGA5 SKA2 RNF113A MMS19 NRIP1 FAF1 SLC39A9 MICA CDKN1B JUN RNF139 TMEM69 ROCK2 BRD2 NCBP1 PURB ZNF276 LETM2 METTL4 HIRA STX10 NDUFAF3 GGNBP2 KLF13 RNF149 HDAC2 KDM4C CEP57 ARID4B ZC3H4 PPM1B WDR1 TSPAN5 SQLE ARID4A MAGI3 MRPS18B SRRM2 MAN1A1 VASP MAML2 SAP30 NFIC ATXN2 GADD45A PRPF40A PPP3CA UBC RAP2C CEP135 TUBB PTGES3 VPS72 ITGB1 GAPDH SGIP1 CHD1 LMO7 H2AZ1 SHOC2 STARD4 PRPF38B PTK2 TTC3 FADS2 TRAPPC3 HNRNPUL2 PCNX3 SLC35C1 TXN ADAMTS6 EFNB2 H1-4 ARID5B ATAD2B H2BC5 ATP5F1C RPS27L TUBA1C RETREG2 SMARCC1 KLF10 MCFD2 SMARCA2 SMG7 FOS TXNIP ARID1B NHLRC3 FHOD1 DUSP10 MAP4K3 CAPZA1 TMPO PPP1R15B HMGN1 MCL1 LPXN HNRNPA1 NFKBIA RCOR1 WDR26 TACC1 SERBP1 SERP1 PDHX EEA1 CHCHD7 MEX3C NSD3 NEGR1 UBE2D3 ARF4 RNASE4 IGFBP7 YWHAE L3MBTL3 BCL2L1 EIF4A1 TOGARAM1 GOLT1B PPM1D RSF1 ERH YWHAH DUSP7 TLE1 SLC25A32 H2AC6 NIPBL SNX5 ARID1A CD164 WDR82 HMGA2 HADHA GART RAB35 ATG12 NPTN ABCE1 ADAM9 EIF1 BACH1 MAP3K11 HMG20A ZBTB4 SOCS5 KIF11 AAK1 SCD HNRNPLL ZNF706 JMJD6 YWHAZ TAF11 RAB2A NCAPG FRYL FUBP1 TRA2B GNPNAT1 EEF1G ELOVL1 GTPBP1 MDC1 CLCN6 TSPYL1 UTP18 TYW1B PML NR2C2 USP37 BBX DCAF13 CSNK2B MYL6 ATP6V1A TLE3 MEIS1 ING2 CDK6 ILK KDM6B CLDN11 H2BC15 LBH ANKH LDLR MLLT3 PNRC1 NR2F1 SGCE TOB1 TSHZ1 TYW1 JKAMP DUSP1 CEP170 YARS1 HSPA1B ADHFE1 CDC42SE1 PLEKHA8 RBPJ H1-5 UBP1 ARL6IP1 ING1 EIF4G2 ETV6 TUBGCP6 ENY2 EEF2 FOSL1 ANKIB1 SKI BASP1 PTGR3 MTHFR UTRN RAB30 IFITM2 DDX42 HNRNPK HSP90AB1 SMURF1 RPL15 FOXO1 ZNF804A AHR IRF2BP2 NUFIP2 AIDA HNRNPU TRIM52 DUSP5 TRNP1 ANKMY2 ZYX RCOR3 GLIPR1 HERPUD1 RALY ARL6IP6 HJURP ACVR2A ZNF646 THAP2 PICALM NEK1 RNF5 ARL4C LSM2 TGIF1 SMC4 TBCC TCP1 EIF5 MANF MYL12B KARS1 PTTG1IP CREB3L2 H2AC11 SLC19A2 KLF12 RGMB HIPK2 MLEC ACTG1 CDC20 PRR3 POLR2A SUV39H2 SEMA7A PJA2 ANXA1 RPLP0 SNRPD3 HMMR WDR44 DYRK2 TFB2M CLK4 ISG20L2 RNF170 PCMTD1 TOB2 ERBIN GGPS1 ENOPH1 PDZD8 RBM14 CREBZF TPT1 SLC12A2 RPL10 RND3 CENPN JUND ST3GAL1 HAUS8 TERF2IP PDAP1 HNRNPR GSK3B TIAL1 CUL9 ZC3H12A ACTB TLN1 ARPC5L IFT80 SPRY2 CAMK2D MAP4K5 CITED2 AKIRIN2 SEC61A1 GNB4 TRIM11 RAB11FIP5 ARPC5 IFITM1 FKBP3 SEC31A NBR1 BZW2 TM2D2 RNF168 CCDC47 PEG10 EHD1 TMSB4X BTG1 PPP1R10 HSPA5 SLC33A1 PANK2 FBXW7 WTAP RPL36AL LASP1 CCT7 SRP54 KRIT1 KCTD9 H2AC16 UGCG DPF3 P3H1 PELI2 RSBN1L RRP8 RHOF HEG1 POLR2B PRDX6 CALM1 SPCS1 ZFP36 KANSL1 SPAG7 DDX17 ZFP36L1 ANKHD1-EIF4EBP3 GNG5 SRP72 FAM120A ID2 CLTC ITPRID2 TGFB1 PTGER4 RDH10 NFAT5 PGAM1 QSOX1 CSRNP1 RPL41 ZBTB7B

Column: 41467_2022_33063_MOESM4_ESM.xls-TFs_in_3_clusters-Table_S1_TF_encoding_genes_associated_with_broad_H3K4me3_in_MFs
Caption: mean to identify genes defining the identity and specific functionalities of a given cell type**1**  Supplementary Data 1
Genes (25): SMAD7 FOXF1 CREB3L1 NR2F2 OSR1 HOXB3 TBX3 FOXL1 BNC2 TWIST2 HOXB5 HOXA1 PRRX1 TWIST1 SNAI2 HOXB2 KLF9 SNAI1 TBX2 ZFHX4 FOXC2 TRPS1 NFE2L1 HOXB4 HAND2

Column: 41467_2022_33063_MOESM4_ESM.xls-TFs_in_3_clusters-Unnamed_1
Caption: mean to identify genes defining the identity and specific functionalities of a given cell type**1**  Supplementary Data 1
Genes (37): EGR1 SMAD3 BCL6B KLF7 HLX BHLHE41 MEIS2 NR4A3 FLI1 ERF ZNF521 IRX5 HMGA1 THAP4 TRERF1 GATA6 TCF7L2 ID3 SIX4 ISL1 SIX5 HES7 TSHZ3 PBX1 SOX12 TFE3 ETV1 TSC22D1 SMAD6 JARID2 RXRB NR4A2 TEAD4 ZBTB37 SOX9 ETV5 TEAD1

Column: 41467_2022_33063_MOESM4_ESM.xls-TFs_in_3_clusters-Unnamed_2
Caption: mean to identify genes defining the identity and specific functionalities of a given cell type**1**  Supplementary Data 1
Genes (87): UBP1 YBX1 EBF1 GLI1 MYC TSHZ1 BCL6 ARID1B CREB3L2 FOS ZBTB10 ZNF436 AHR KLF12 ZNF646 MXI1 FOXO3 NR1D1 JUND MNT SMARCC1 BCL11A FOSL2 ZBTB7B ZNF668 ARID4A KLF13 JUN BHLHE40 TSC22D2 NR2C2 FOXO1 SP3 CEBPD PLAG1 CEBPB ZNF827 MLXIP BBX NFIC ZNF449 HMG20A TGIF1 ARID5B ZMIZ1 NR2F1 ID2 NFAT5 RCOR1 HMGB1 TP53 KLF10 ARID2 NR3C1 E2F3 IRF2 ZEB1 MEIS1 RCOR3 ARID1A ZFP91 CREB3 SRF DMTF1 E2F7 ETV6 THAP2 ZBTB25 ARID4B SP100 HIVEP2 ZHX1 KLF3 ZBTB4 ZBTB41 ZNF217 BACH1 THAP9 FOSL1 ZEB2 ZBTB1 HMGA2 ATF4 HIC1 ZNF276 ZKSCAN2 KLF6

Column: 41467_2022_33063_MOESM16_ESM.xlsx-Fig_8A-Unnamed_2; 41467_2022_33063_MOESM16_ESM.xlsx-Fig_S16-Unnamed_1
Genes (9): COL1A2 LAMA5 ITGA1 COL5A2 COL1A1 COL3A1 BNC2 COL5A1 LOXL1

Column: 41467_2022_33063_MOESM9_ESM.xlsx-IgG_proteins-gene_name
Caption: endogenous protein (RIME) experiments38 as being able to immunoprecipitate cross-linked BNC2 (Supplementary Data File **6**)  Supplementary Data 6
Genes (1557): MCM4 PIR GLRX3 CPNE8 RPL29 DDX3X SFN NPEPL1 RPS4X LMNB2 RPL13A SERPINB1 IDH3G ERLIN1 FKBP4 ASF1A COPS7B RAD1 RRBP1 PLOD3 VPS26A PRMT1 DNAJB1 FMNL1 DSP HNRNPUL1 NCOA5 HNRNPA1 BAG2 SYNJ2BP TCP1 NDUFB10 H2AC4 RPN1 AHSA1 DLD TMEM97 UNC45A CHMP4B RPL22 S100P PDHB THOC1 VRK1 DDX23 NXT2 CUL2 VPS25 CAPN1 PREP TUBB GNAI1 DPYSL4 FLNA PPA1 TRAP1 INTS1 DUT COLGALT1 HNRNPR HK1 BAG6 CSNK2A1 ATP5PD NAPRT COPB2 SETD7 CPNE3 HBS1L NUMA1 TOR1AIP1 AHCY MLEC TPT1 MSH2 SGPL1 DSG1 NSA2 PSMC1 DHCR24 CASP7 ITPR2 VIRMA CUL4B EEF1A1 PABPC4 SYAP1 MYOM1 PNPT1 COPA SERPINH1 MTOR LTA4H NUDT4B VDAC3 FDFT1 CARHSP1 CRELD1 ATAD3C PSMA3 ERO1A RHOT1 MKI67 NXF1 FKBP2 RFC1 EEA1 HSPH1 RCN1 RAB3D EIF5B ARPC4 MTMR2 XRCC6 TARDBP EMC2 DNM2 PSMD2 GCLM SARNP MDH1 PRXL2A SMYD1 HSPA8 H2BC12 IDE BAZ1A NCKAP1 PSMD8 SRP14 RO60 MYH9 ALDH7A1 KHSRP PAK4 IGLL5 NAA50 RPL31 RAP1GDS1 PPIE H2BC11 TFB2M SCCPDH MRPL12 MRPL58 ARHGEF1 PRPF8 AP2A2 SLC7A5 MOGS ARF4 MYOT TTLL12 GMPR2 PPP2CB SUPT5H NAP1L4 ATP5MG CRKL PDCD4 PDLIM7 CAPNS1 SEC13 TNNC2 KPNA1 DDX18 S100A10 STAT3 INF2 GOT2 EDC3 HNRNPK DEK LASP1 PHB1 HEATR3 DHX9 ENO3 CTTN FTSJ3 COPS6 UROD VASP EIF3CL UBA1 RPS2 H3C15 PRPF38B TGM2 GNPNAT1 NME2 SRSF10 PI4K2A SSB NOMO3 DDX52 TPM3 GCDH ANP32A RPS6 PPP1R13L PSMA4 MYG1 LDLR DDX19A H2AC20 MYL12A INO80C GGPS1 SF3B1 PWP1 NASP SNRPD3 KPNA4 YWHAZ SAE1 DEGS1 GSTM3 NUDT21 SNCA RPL30 TYMS AGPS ATP9A GNA12 SPTBN2 MMS19 POLR2A LMO7 EPRS1 ARCN1 S100A11 HCCS NOL6 LGMN EIF3L SAP18 RPS8 HNRNPAB RAB5C MAP2K6 EIF3G PLIN3 MAD2L1 SEC22B RPL34 PKP3 CCT3 G3BP1 HLA-A FNTA CLINT1 ECHS1 WARS1 DAG1 PGM1 PPCS GALNT2 SRRM2 THRAP3 U2SURP ATP5F1A ATP2B1 LDHA GET4 TNNT1 EIF5A TP53I3 THBS1 RUVBL1 FLOT2 S100A7 MAP4 PAK2 FIS1 SEPTIN11 RAB3A SEL1L PAFAH1B3 TOMM40 PCBP1 RAB6A TIAL1 GSTO1 PNP PFN1 CORO1C MYH3 RPN2 CTBP2 PSMD4 FAM3C NDUFS3 PFKP NIBAN2 SRSF7 EIF4A2 EMD AAR2 GPD1 NOC3L CKAP5 DYNC1I2 MAGOH RPS11 ALYREF ATP6V1E1 IPO4 SNRPB LMAN1 EIF3B ALDH4A1 PRPS2 SEC31A UBXN7 TUBB4A RPL26 TARS1 TBL3 RPL32 RBMX DARS1 TOP1 HMGCS1 RPLP0 NDRG3 ATP6AP2 TMED7 METTL16 HCFC1 CCAR1 DDRGK1 RAB14 STOML2 PYGM ACTC1 MATR3 EIF2B1 CCT7 HMGN2 YTHDF3 THUMPD1 PSMA7 HRNR MCM3 LAMP1 GSTT2 YKT6 ADISSP DYNC1LI1 HSP90AB1 BTF3 HMGB1 SNRPB2 TMEM14C EXOC4 RBBP7 SLC25A4 EMC1 UBE2N GALE SLK VBP1 USP9X SMARCA2 WASHC5 PUF60 ESYT1 RAB1B ANP32B NUP133 VARS1 LDHAL6B CARS2 UHRF1 AP1G1 RPL5 HSP90AA1 FKBP5 ATL3 SLC25A11 PRCP SOD2 RARS1 CTNNBL1 PSMC5 EIF3F CRYZ EXOC6B B4GALT4 RPL9 NUDC TP53BP1 NXT1 HSPA5 COPB1 EGFR GBF1 DDX17 RPS17 CASQ1 DARS2 OR4A15 CYC1 PSMC4 AP3M1 PSMD6 KARS1 NUP214 PDLIM1 PRTFDC1 NUCLEOLIN YWHAQ ACAA2 SMC4 ACTR1A NANS CCDC47 PPIB ABCD3 COPZ1 ATXN10 RRAGA FKBP3 ACTA1 SLC3A2 MRPS10 VPS51 ATP2A2 SPTBN1 AIMP2 CDK1 AK2 PRPF19 CPSF3 RPL18A SRP9 RAB1A PDIA3 ACO1 ACTR2 NAP1L1 LARS1 CSE1L GLG1 AGFG1 RTCB GOLPH3 SIGMAR1 PGAM1 RRP9 NUP205 MACROH2A1 MCM7 TKT SNRNP40 CLPB TMEM126A TFAM GSTK1 HSD17B4 LOC102724594 GRPEL1 GSTM4 AATF UBR2 HNRNPM SRPRB NUP188 FKBP1A AGL GAMT TWF2 VPS26B RALA ATP1A1 CPS1 HNRNPF TM9SF2 MTX2 RPLP1 ARHGDIA GPD1L CPSF1 EIF3A PRDX5 TUBB4B FABP5 ZC3H15 AP2M1 POR OTUB1 TUBB2B DIAPH1 EIF3E S100A9 ABCF2 TMED9 H3C1 CENPV TUBA1B HIGD2A HIBCH BLVRB RAB11A RPL27 HNRNPH1 CLIC1 TRMT1L PPP2R5E ALPP RPL13 PPT1 PPP1R7 NOP2 CCN1 HK2 FUBP3 OGFOD1 PON2 CALR METAP2 EIF3J MIF EML2 DDX46 SLC7A1 ASS1 CEP83 PSMC6 ATP5F1B EIF1AY LGALS3 EMC3 HSPA4 NEB OXSR1 CRYAB NMT1 TTN HSPA1A AP4M1 PLEC YARS2 SNRNP200 PEPD PABPN1 ZCCHC17 ZKSCAN1 MGST1 NDRG1 KDM1A STAG2 RPL4 HYOU1 DPM1 SERPINB6 SSRP1 CANX RFX1 RNMT ERGIC3 CLTC DAB2 ELP1 SSR1 CDC42 H1-5 DNMT1 GTF3C3 CMBL S100A4 DNAJC13 DIS3 LMNA SMAD3 SEPTIN7 CD276 CPT1A CHD4 SNRNP70 RPL37A EMG1 SNU13 PRDX2 EIF4H NONO CSK KPNA5 PAICS PDS5B EXOC5 ITPR3 IQGAP1 UPF1 RPL35 HADHA ACOT13 RAB7A HNRNPH3 SKP1 CLUH CHRAC1 RBPJ PRKCI TFIP11 SORD COPS4 RTRAF EPPK1 ARFGAP1 RPS15 EIF2B3 PFDN2 UBA3 STX4 NUP210 HINT1 ANXA1 SEC61A1 RPS25 ATP5F1C AP1B1 MYL1 RNPEP SEC63 PFKL HPRT1 BZW1 SMS TPI1 HNRNPDL CHORDC1 DNAJB11 ABCE1 PTBP2 PDCD6IP SF3A3 BTF3L4 TUBA1C MYBPC2 SEPTIN6 HNRNPU MSN NDUFV1 SET DROSHA CLIC4 MAP2K1 SRSF6 SNRPA ATP5PO FDPS CUTA COPG1 SSR4 STT3B NDUFS1 PICALM SRI IDH3A RIF1 RAB13 TRA2B PLOD1 RALY STK25 EEF1G PELP1 KNTC1 PPP4R1 HNRNPL KLHL41 MYL6B FKBP10 DDX21 PPP2R1A CAPZA1 PSMA1 UTP20 MTA2 TWF1 RBM14 AP1M1 PPP1R8 GRHPR PM20D2 DIDO1 PCYOX1 RPS23 ILF3 CSNK1A1 CCT4 TJP1 RRM1 CAP1 EFHD2 OXCT1 USO1 PSME1 HNRNPA0 PFDN6 MYH13 SAR1A POLA2 GPS1 KIF5B PSAT1 PAK1IP1 MINDY3 ENO1 LIN7C CTR9 CDKN2A DNAJA1 RBM39 DDX20 POLR1C EIF3D PPARGC1A AIFM2 MYH11 DPYSL2 ACAT2 KPNA2 TTC9C PTGR1 RSRC1 UFSP2 TBCA ORC4 ACTB SRSF4 XPO4 TRA2A PKM EXOSC8 NIF3L1 ACTN3 MTREX PUS7 CARM1 TOR1AIP2 RPS9 PTGFRN GCN1 NSF AP2A1 PSMB5 H1-4 IGF2R ATP6V1A UBFD1 PTBP1 PRPSAP1 DNPH1 GORASP2 PABPC1 GOT1 DYNC1LI2 TPM1 CCT6A EIF3K IARS2 TNNC1 RPL7 COASY SRM TRMT10C PFKM CFAP298 SRP68 FASTKD4 NOB1 PDCD6 PA2G4 ATP2A1 GDA CCT2 LPCAT1 RAB34 DHX30 RPS5 DNM1L DYNC1H1 EEF1E1 HSPD1 TKFC PEF1 COMMD1 SPCS3 PRDX6 RAN PSMB3 LIMA1 MSI2 TUBB3 SNRPD1 SRSF5 AMPD2 RPL8 RBM25 MYBPC1 XPO7 PGM2 PLS3 PAFAH1B2 PRIM2 LRPPRC CDK2 MAOB RAB5B MCM5 IDH1 SMARCC2 MCMBP RPL17 RBM10 HADH SERBP1 TMED5 RPL24 TMEM214 NOL9 KIF20B SF3B6 CDC73 PRMT5 SRPRA MYBBP1A EXOSC4 MIX23 SFXN1 RAB18 H1-0 RACK1 HDGF FKBP8 EEFSEC ESRRA STEAP4 SLC16A1 CD44 ZMPSTE24 ACOT9 NPLOC4 PPP6C PPP6R3 PDE1A GPI EEF2 PPME1 PCBD1 DBNL TPM2 PCBP2 ARHGAP1 SLC25A3 SEPHS1 CTSC TRIM28 ASCC3 SND1 CIRBP ANXA4 ARF3 TSFM CS CPSF7 HSD17B12 PSMA2 ATP6V1D SCARB2 HAT1 IDI1 TNNT3 TPD52 NOP56 MT-ND2 UGGT1 CASP8 ARF5 ACIN1 GPD2 HADHB AZGP1 LIG1 COTL1 ZC3HAV1 CLNS1A IPO8 MTUS1 GART A2M MCAM IPO7 CASP14 SNX12 MRPS9 HDLBP APOO PSMD3 RCC2 PLA2G4A RAB5A DRG1 TMEM161A PTCD3 RPA1 PEBP1 ATP5ME STT3A MYO1B GAPDH L1CAM UCHL3 PRPS1 YBX3 YWHAB CKMT2 NPEPPS NSL1 HACD3 RPL19 SRSF2 U2AF2 RPS3A PSME2 RPS24 RALB RPL39 ITGB1 RPS6KB2 ALDOA RGPD3 TUBA1A SDHA TFG UBR4 ACTR1B SLC25A6 PSMC3 SAFB RPL10 ANLN ARPC2 SCYL1 MRE11 AKR1B1 RALYL HSDL1 BCLAF1 USP14 TMEM43 MYO1E SFPQ CAPRIN1 NOC2L TMED2 YIF1B CARS1 SNRPE OGT MGST3 NRDC RPS3 RDX UBLCP1 PCNA POLR2C SNRPA1 RAD23B HSPA1L MYDGF UBE3A EVI5L CAVIN1 UQCRC1 RNPS1 DDX39A MYH10 MCM6 RECQL SCO1 CTNNA1 CHAF1A RPL7A ILF2 EXOSC2 KDELR3 GEMIN5 HNRNPD H4C1 PIN4 TSLIG3A C4A ADSS2 ANXA3 DHRS4L2 NSUN2 FSCN1 CMSS1 PPIA SMC1A LRPAP1 ARFIP1 SPAG5 UBE2A CLASP2 SEPTIN9 ETFA RPL38 MAPK3 ORM1 TIPRL ACSL4 IMMT LAS1L PRPSAP2 NCAPG VPS35 SMU1 NAMPT RWDD1 GEMIN4 RPL12 STRAP VIM SLC25A10 CUL4A ETF1 FAU S100A6 FASN RAD21 DAZAP1 CMTR1 DDX55 DERA TUBB6 EIF2S1 AGK NOP58 SHMT2 CPSF6 CMPK1 EXOC1 UQCRFS1 GTF3C4 HSPA4L NDUFAF3 MYH1 GLS ATP5PB ARMH3 XRN2 RPS21 TMPO EP300 ADSL PIGK RAB2A RPL21 SLC26A6 DBI DHRS4 FHL1 ACLY POLR2E ARL8A RAB33B CHID1 EFTUD2 LUC7L2 ANXA11 M6PR PIP4K2C GSPT1 EIF4A3 JUP RPS20 EIF2AK2 HSPA6 FLNC PIN1 H1-10 CCT8 VCP SCD HPDL VAT1 RANGAP1 ERH ISOC1 THAP5 DHCR7 WASF2 CA3 SRRM1 TOP2A GMPS DDTL IDH2 ARPC1B RPS10 HM13 RPL6 API5 IFI16 EEF1A2 FN1 KHDRBS1 SNRPG COMMD10 ATR EEF1B2 CNN2 PSMD1 RPS16 ACO2 TLN1 VDAC1 TUFM CBR1 USP7 SDF4 SYMPK BSG RPA3 RPL11 RBM12 SLU7 STIP1 BYSL PSMB7 CDK5RAP3 CSDE1 SMARCA5 CBX1 TIMP3 GNAS L2HGDH SPTAN1 VCL SNX1 EIF4A1 CIAPIN1 SRRT EFEMP1 PAF1 PCMT1 CSTA CAND1 NUP160 PITPNB APEX1 RPS6KA3 RPLP2 NIFK NAA15 SNRPC FLNB LRRC47 UBE2Z HMGB2 RRP12 PRKAG1 TFRC ARL1 RPS7 SLC25A5 MYH14 MYH8 RHOA PGD ACAT1 ATIC CAD UBQLN1 PSMC2 CYB5B BCAT2 CBX3 PSMD11 KPNA3 NNMT SCFD1 DDX6 HNRNPA2B1 EZR PYCR1 RUVBL2 AIFM1 ANP32E WDR1 NDUFS2 LCN1 STRBP UBA2 PRKAR1A STOM NCAPD2 H3-3A GNAI2 ABCB7 ZNF326 SUPT16H KPNB1 MORF4L2 HSDL2 ARAP1 SF3B3 BRIX1 TERF2IP GFPT1 RPL7L1 TSR1 MAT2A IPO9 RPA2 NT5C2 PLP2 MYH4 ANXA6 UBE2K NNT CKAP4 NAPA ALDH18A1 PRSS3 ABHD10 PRPF6 GNL3 RCC1 SSBP1 HSPE1 USP39 MOB1B FARSB RPS28 GSR ACADM MTRR ACTN4 DBR1 MDH2 RPL10A DNAJA3 PHB2 ASNS DKC1 MYH2 PFAS NUDCD1 PDXDC1 PDIA6 SMARCC1 MYOF NEMF NOL8 P3H1 DDX1 UGP2 GNE NUP98 IARS1 PLCB3 RAB15 P4HB SBDS CKB SHCBP1 ENO2 ANXA2 DDX47 PSMA6 LACTB2 GTF2I PDHA1 SPECC1 PRPF40A GNAI3 CSRP1 CD109 RPL15 NAA35 YWHAE GALK1 RNH1 DMAP1 IMP4 RPAP3 NSDHL TXNDC17 IWS1 AHNAK SUGT1 LIG3 LAMB1 UBE4B ALPI HEATR1 STAT1 CKMT1A APMAP PSMD7 YIF1A BLVRA WDR82 SRSF1 ANKFY1 H2AZ1 PRKCSH ECI2 MVP PSMD14 HLTF HNRNPC DPP9 STK38 ST13 LMNB1 RTN4 PARP1 MYL6 AKR1C2 ESYT2 FBL NCBP1 SMC3 EIF4G1 TUBA8 ACACA RBM8A NIP7 GABPA GRWD1 HSD17B10 CTPS1 VPS29 COMT RSL1D1 POLD2 STMN1 PARK7 NME1 EIF3H EIF2S3 WDR12 GSDME CFL1 G6PD RPSA HSPB1 NTMT1 HNRNPA3 CUL1 MYL11 USP11 NUDT5 HNRNPUL2 TRIP13 OAT INPPL1 NAT10 RAB3GAP1 CELF1 AIMP1 FEN1 MRPL1 PPP1CB MTHFD1 SEC11A PATL1 AHCYL1 FUBP1 CD55 PRDX4 AKAP1 RPL18 TNC RPF1 HMOX1 DDX5 RPS12 ADH5 CSNK2A2 GSK3B MYO1C ACADVL IREB2 HSPA9 UTP6 ECE1 MYL2 MAP2K3 WDR70 CCT5 P4HA1 TM9SF3 TUBA4A UTP18 FH PBRM1 PAFAH1B1 STXBP1 PHGDH COMMD2 PC HNRNPH2 TOMM20 EIF3I DHX15 ALDH1B1 LONP1 AIP NADK2 ARMCX3 PSMB6 XPO5 KLHDC4 FXR1 NPM1 TNPO1 ELAVL1 PGP SNRPD2 CP TFCP2 SF3B4 HSP90B1 MYH7 DNAJC11 REXO2 GDI2 IMPA2 PSMB2 EIF3M DSG2 XPO1 ATXN2L CNPY2 CCDC124 CWC22 SRP72 EXOSC9 HLA-C ATRX MBLAC2 NUP155 TMED10 SYNCRIP ACSL3 SERPINA1 UQCRC2 EXOC3 TNPO3 CALU RPS19 OSGEP AKAP12 SF3A1 GLMN EIF4G2 DCTPP1 ERCC6L TAGLN2 SCIN IPO5 RPL23A ZNF24 MYL12B ABCF1 MYH6 ACTN1 AP2B1 STAT5A PDCD11 DDOST RPL3 AP3D1 PUM3 COPS2 MBNL1 XPOT GIT1 KTN1 APEH ACTN2 CDC5L TXNRD1 AKR1C3 CLPTM1L PDXK RFK ERCC6 PRKDC PTPN11 NACA TIMM13 DTYMK ROBO1 DHX16 GGH VPS16 HP UFL1 KCNAB2 OR4D2 CXCL12 UGDH GNPDA1 PMPCA P4HA2 ESD DSTN PSMA5 SF1 WDR3 GANAB CAPZB CYFIP1 GTPBP4 ACOT7 GSTM1 MCM2 FAHD2B UMPS ECH1 KYNU DDB1 PGK1 AKR7A2 EEF1D PSMD12 AARS1 YWHAH SLC25A12 SLC25A13 ARHGAP17 DDX39B C1QBP LAP3 YWHAG VDAC2 OSBPL1A LDHB HUWE1 RPS15A RANBP6 PGAM2 XRCC5 PPP3CB MACROD1 ALDOC PSMB1 GNB1L
